Paper: PMC11541192
Gene lists read by software from the paper's tables and supplementary files (Rummagene). Names were converted to human gene symbols, whatever the organism studied; row order is not kept.

Column: 41380_2024_Article_2593.nxml-Table_3-Host_gene_s
Genes (18): ADAMTSL3, BIRC5, CAV3, CLEC4G, COX10, DDRGK1, DKK3, DNAI3, HDAC7, HELZ2, RAD1, RPF1, SLC37A1, STK32C, STRA6, TFEB, TMEM63B, USP47

Column: 41380_2024_Article_2593.nxml-Table_4-Gene
Genes (13): A2ML1, DNAAF5, ECE1, ONECUT1, RAB7A, RAD1, RAE1, RAVER1, SCUBE2, SLC37A1, SPO11, SUN1, TFEB

Column: 41380_2024_2593_MOESM1_ESM.xlsx-Tab4_Enriched_SNPs-Unnamed_2
Genes (17): ADAMTSL3, BIRC5, CAV3, CLEC4G, COX10, DDRGK1, DKK3, DNAI3, HDAC7, HELZ2, RAD1, SLC37A1, STK32C, STRA6, TFEB, TMEM63B, USP47
